Paper: PMC12127338
Gene lists read by software from the paper's tables and supplementary files (Rummagene). Names were converted to human gene symbols, whatever the organism studied; row order is not kept.

Column: fmed-12-1538867.nxml-Table_3-Proteins; Table_8.xlsx-Sheet1-protein
Genes (17): AXL, HIF1A, MAPK1, PTGS2, PPARA, SIRT1, CD36, MERTK, JAK2, MAPK3, TGFB1, MAPK14, PTPN11, IL10, CASP3, JUN, PPARG

Column: Table_1.xlsx-obesity-HT_HMM-HMM
Genes (526): SLC22A12, CCNA2, PDE4C, HDAC8, ICAM1, MAOA, NPBWR1, KDM5B, GART, KCNH2, CLK3, CDC25A, PIK3R1, IL1A, SLC46A1, PTPN2, PTPN6, POR, SRC, CHIA, HK2, AKR1C2, MGAM, MMP1, CDK2, RORC, PIK3CD, ADRB1, CHEK2, ALPL, PDE3B, SLC5A1, CHRM4, GRM4, CD81, NR1H4, GRIA2, DYRK1B, GJA1, COL1A1, CBR1, ACP3, NKX3-1, CD40LG, PTPN1, CA6, BAX, CA5A, PIK3CG, ADRA1B, HIF1A, VCP, ALOX15B, SLC29A1, PPARD, ADORA3, ACP1, CAV1, TAAR1, RPS6KB1, GSK3B, HSD11B1, GABRA5, ROCK2, IL4, MIF, LYZ, SCN9A, MYC, CDC25B, PDE2A, TUBB3, UGT2B7, CYP3A4, ARG1, IGF1R, IFNG, SQLE, FPGS, MMP16, MCL1, DHCR7, HCK, STS, ADRB2, TDP2, CA2, HSD3B2, IL6, POLB, NPEPPS, NQO1, ADRA2C, CTSS, TBXAS1, KIT, P2RX7, ADRA1D, ADORA1, ATP5F1B, SLC2A4, PTGS1, RAF1, PDK1, LGALS3, NTRK1, SCN5A, CASP7, HDAC1, SYK, AURKA, PYGL, HDAC7, LGALS1, CSNK1G1, CSNK2A1, GLO1, ELANE, TNKS2, HMGCR, MPG, HSPB1, CDK5R1, SIGMAR1, OPRM1, TNF, MAPKAPK2, HSP90AB1, TGFB1, APP, DHODH, ALPG, PRSS1, BCL2, ADH1B, PON1, ABCG2, F10, AKR1C4, E2F2, PARP1, PIK3CB, EPHB2, PGR, APEX1, HDAC6, IGFBP3, ADAM10, PTGER2, FOLR2, PTPRS, CXCL8, TP53, GRM1, HSD11B2, DPEP1, ADRA1A, IL10, PRKCB, FLT3, FAAH, ESR2, AKT1, BRPF1, HTR2A, EZR, AKR1C1, ABCB1, GRK2, SHBG, DCAF5, THBD, STAT1, CFTR, FDFT1, PDE7A, PTP4A3, TBK1, COMT, GPR35, VDR, IKBKB, CA14, CCNE1, DRD2, F7, NAE1, NR1I2, ROCK1, GCGR, NPC1L1, ALOX15, PLK1, GABRA6, PGGT1B, AKR1B1, PLK3, ESRRA, MMP13, CCND3, VCAM1, MYLK, HDAC2, ESR1, ALDH3A1, EIF6, AXL, IRF1, KDR, RORA, NOX4, BMP1, KCNA3, CCNB1, SLC1A3, PRKDC, TUBB1, MMP3, SREBF2, SLC6A3, PDE3A, AURKB, LNPEP, HMOX1, DRD1, DUSP3, MMP12, BRAF, NR1H3, ADORA2A, TRPV1, ERBB2, G6PD, GRK6, COL3A1, CXCL10, EGF, PLAT, CDC7, CCL2, CSNK1D, IL1B, FOS, AKR1B10, HSD3B1, MAPT, CYP1B1, TGM2, NOS2, HTT, ERN1, NR1H2, OPRD1, SF3B3, FOLR1, PPP1CA, LCK, CTSD, CXCR1, PSMD3, GABRA1, CA13, PSMB5, MCHR1, IL2, ELK1, PRKCH, SERPINA6, CYP1A2, ALOX12, SLC6A2, PGK1, PTPN11, PIK3CA, PDGFRB, CDK4, IMPDH2, FABP5, ODC1, PIM1, MAPK14, GABRB3, LDHB, GABRA2, PTPRF, SLPI, CA9, IMPDH1, ALDH2, TTR, CLK2, PRKCA, CLDN4, CXCL2, KCNMA1, PTEN, HDAC9, NEK6, WEE1, RELA, PLG, AHR, LGALS7, GABRG2, TGFBR1, PDE10A, ADORA2B, NQO2, CYP19A1, AKR1A1, EGFR, SCD, TRPM8, MAPK8, SAE1, RPS6KA3, ATIC, HTR2C, HAS2, CYP11B1, MKNK1, GLRA1, CDKN2A, HDAC10, PPP3CA, SERPINE1, PPARG, BCHE, HCRTR1, PDE5A, PCOLCE, BCL2L1, HSD17B2, FABP2, PIM3, EPHX2, RUNX1T1, HCRTR2, PLAA, TOP2A, PDE8B, CES2, PKN1, ACACA, CLK4, BIRC5, MAP2K1, CCNB3, CASP9, AKR1C3, JUN, CYP17A1, RPS6KA2, AR, ANPEP, AVPR2, CYP51A1, CHEK1, ECE1, NUAK1, GABRA3, CCNC, NR4A1, SLC19A1, HSP90AA1, MET, DUOX2, CHRM1, CCND1, HSF1, ACHE, FGFR1, KDM4E, PDE4D, SLC5A2, ACE, MERTK, HDAC4, TTK, PRKACA, CHRM2, MMP7, MMP8, OXTR, CDK6, DHFR, TERT, CYP2C19, ABL1, NCOR1, NR1I3, CHRM5, CRP, CD38, LRRK2, DAPK1, MPO, ERBB3, DRD4, OLR1, PPIG, MMP9, AMY1A, AHSA1, F3, CASP8, NCOA2, TLR9, CA3, CDK7, CDK9, TYMS, SULT1E1, CLK1, CA1, ESRRB, PLAU, IGF2, RXRA, CDK1, CXCL11, CHRNA7, MAPK3, ST6GAL1, CDC25C, RPS6KA1, NOS3, DNM1, NCOA1, PTGER3, RASSF1, HDAC5, TNKS, ALK, ADAM17, PTGER1, HTR3A, GPBAR1, PLK2, PTK2, FEN1, CCNE2, GSTM2, JAK3, SIRT1, TYR, SLC6A4, NFKBIA, PIM2, SPP1, PREP, DBF4, PPARA, GABBR1, CDK8, HSP90B1, CHRM3, CYP11B2, FABP3, COXFA4, PTGES, SLC27A1, MAOB, RET, CAMK2B, NCF1, MMP2, CA12, RB1, HSD17B3, NFE2L2, ABCC1, RUNX2, GSTM1, CA5B, MT-ND6, MTOR, NCOR2, AVPR1A, VEGFA, HDAC3, E2F1, CASP3, CDKN1A, PFKFB3, PYGM, HSD17B1, INSR, CA4, SELE, ADH1C, MMP25, CA7, FLT1, GSTP1, HDAC11, DIO1, CYP1A1, ADAMTS5, MME, HSPA5, PKIA, SIRT2, XDH, FFAR1, RXRB, F2, DPP4, RASA1, PLA2G2A, CNR1, NEK2, PLA2G1B, BACE1, MBD2, CHUK, ERCC5, TOP1, RGS4, PTGS2, FABP1, LGALS9, SOD3, ALOX5AP, MAPK1, ALOX5

Column: Table_1.xlsx-obesity-HT_HMM-obesity-HT_HMM
Genes (405): CA12, HK2, SOD3, PGR, CA7, TBK1, CASP3, LCK, SREBF2, ECE1, CDK1, CHUK, AR, ICAM1, COL1A1, DPP4, JUN, ADH1B, NOS2, ACP1, NEK2, NOX4, NPBWR1, CAV1, PFKFB3, ALOX15, CA14, CHRM3, MMP9, NCOR1, VCAM1, CXCL10, SULT1E1, NCOA1, APP, CA3, TYMS, NFKBIA, ATP5F1B, SIRT1, HTR3A, SRC, APEX1, TERT, SLC19A1, NR4A1, OPRD1, ESRRA, MAOA, CA6, RET, PARP1, GABRA3, THBD, PYGM, PRKCB, ERBB3, HTT, HDAC8, NPC1L1, MMP1, RUNX2, HDAC9, CYP1B1, CYP11B2, FOLR1, TBXAS1, ADORA3, CXCL11, FABP5, CA5B, GJA1, DAPK1, PPARD, LNPEP, GSTM1, PTPN6, HTR2A, HDAC7, MIF, PDE10A, XDH, CCNB1, CNR1, IGF2, CYP17A1, CA13, CTSD, ADAM10, PTPN11, ADRB2, MMP2, MMP12, HDAC6, HAS2, IRF1, IKBKB, IL6, MET, RASSF1, NCOA2, SLPI, CD40LG, PTGER3, NR1H4, ATIC, CCND1, HSPB1, ALOX5AP, SLC22A12, PPARG, MAPK14, SCN9A, CD38, CD81, F7, ACE, PIK3CD, CFTR, COXFA4, PYGL, TGFBR1, IL1A, SLC27A1, CA2, ADORA2A, GABRA6, CHEK2, POR, TOP1, PTGS2, HSD11B2, ADORA1, PDE3B, NCF1, JAK3, ALOX5, HDAC2, PRKACA, ACACA, DRD4, TYR, HDAC3, IMPDH1, PTPN1, CLDN4, GLRA1, CDK2, PIK3CA, MBD2, MCL1, MME, AKT1, NFE2L2, OLR1, FABP3, MAPK3, CHRNA7, MGAM, PRKCH, CASP7, LGALS9, AHR, CCNA2, CYP19A1, CSNK2A1, HSPA5, NR1H2, ANPEP, PON1, VEGFA, SIRT2, DHODH, EPHX2, PLAU, FLT3, CCL2, KIT, BAX, PRKCA, MPO, ADRB1, IL1B, AURKA, CSNK1D, CBR1, AURKB, EGFR, ESRRB, NQO1, HMOX1, HCRTR2, PTK2, IGF1R, PPARA, TOP2A, CES2, HSP90AB1, CA5A, SLC1A3, DUOX2, PTGER2, AKR1C2, AKR1C3, SYK, ERN1, PLA2G2A, PTPN2, RUNX1T1, PIK3R1, CASP8, CYP2C19, CDK4, RORA, RORC, CYP3A4, CDK6, PDE4D, NOS3, CYP1A1, HDAC4, PPP3CA, VCP, AKR1B1, RXRA, NTRK1, RAF1, ALK, HSD11B1, PDGFRB, PTPRF, DYRK1B, ALOX12, TTR, ADAM17, FABP1, KCNA3, HSD17B1, HIF1A, SCD, HTR2C, MMP3, MCHR1, FOS, CASP9, BCL2L1, SLC2A4, NR1H3, FABP2, LGALS3, ST6GAL1, MAPT, ARG1, SLC29A1, VDR, CCNE1, HDAC1, FGFR1, SLC6A4, DRD1, SLC46A1, GSTP1, DIO1, PTPRS, BIRC5, RPS6KB1, CXCR1, HCRTR1, PIK3CB, CDC25B, IFNG, AXL, SLC6A2, TNKS, MYC, CRP, RPS6KA3, MAPK8, MERTK, SERPINE1, PTEN, GRM1, MTOR, MMP8, SLC5A1, CDKN2A, SLC5A2, ABCB1, KCNMA1, IL10, AVPR2, P2RX7, NEK6, COL3A1, COMT, TP53, CCND3, GABRA5, GABRG2, DHCR7, F3, ABCG2, E2F1, TRPM8, AVPR1A, KDR, RB1, KCNH2, MAOB, FAAH, PLA2G1B, HSP90AA1, RELA, GCGR, MT-ND6, ESR2, PTGS1, TGFB1, STS, EZR, LRRK2, TNF, STAT1, ADRA1A, GABRB3, PLG, ACHE, ELANE, SCN5A, CA9, PDE2A, NR1I2, OXTR, TGM2, ALPL, HDAC5, INSR, CDK9, CA1, UGT2B7, PIM1, EGF, FFAR1, HMGCR, ESR1, ALDH2, ODC1, CA4, NR1I3, FDFT1, ADRA1B, ADORA2B, IGFBP3, NCOR2, CYP1A2, RXRB, BRAF, IL2, PDE5A, IL4, MAPK1, PIK3CG, LDHB, PLAT, BCHE, AMY1A, TRPV1, SLC6A3, LGALS1, GPBAR1, HSD3B2, CXCL2, MMP13, GABRA2, GLO1, CDKN1A, ABCC1, G6PD, PSMD3, CXCL8, SPP1, ERBB2, DRD2, CTSS, PDE8B, BACE1, PGK1, RASA1, CYP11B1, SELE, GSK3B, F2, HSD17B3, SERPINA6, BCL2, FLT1, DHFR, MMP7, PDE3A, PRKDC, ELK1, SHBG, OPRM1, TLR9, MAP2K1

Column: Table_1.xlsx-obesity-HT_FTB-FTB
Genes (233): KCNH2, GABRA1, CDK1, BAX, PADI3, NR1H3, PRKG1, CYP51A1, CASP9, NR1H2, PGR, GAA, MTOR, GBA1, AKT1, SLC6A4, PIM3, F7, EIF2AK2, PLAU, MMP1, EBP, NCOA1, ESR1, SIRT3, PON1, HDAC3, NPY1R, VDR, PADI1, LGALS7, F10, RORA, GHSR, TMPRSS6, PRSS3, CXCR3, CTSC, NCOA2, HTR2A, GABRA2, SERPINC1, OPRM1, PROC, ACHE, CYP17A1, MAPK9, SERPINA6, PPARD, JAK2, MDM2, DHFR, PNP, SLC5A2, JAK3, QPCTL, TYK2, SIGMAR1, GABRA5, RPS6KA2, MAP3K14, ADORA2B, HTR2C, CA14, LGALS9, HTR7, PTPN6, MAP2K7, CYP2C19, JUN, CSF1R, HSPA5, CHRM4, PDGFRB, ESR2, HRH2, OPRD1, PTGS2, GLRA1, KLK1, PRKCB, OPRL1, GABRA3, PIM1, CHRM1, CA2, SIRT2, SLC9A1, CHRNA7, F11, MAP2, AKT2, MMP8, PTGER2, TAAR1, PRKCA, SHH, PTPN2, MMP9, F9, PTGIR, NR1I3, CHRM3, HSPA8, ESRRG, AR, RPS6KA3, NPC1L1, PIM2, SLC28A3, PTGES, TOP2A, CA9, PRKCE, DHCR7, PRKACA, RPS6KA5, LGALS3, MAPK10, CHRM2, HTR3A, CCR1, RIPK2, ALOX5, NR3C2, RPS6KB1, PDE3A, KDR, ADRB2, MMP3, ADK, TBXAS1, CA1, RORC, UGT2B7, SRC, NPY5R, ADA, SIRT1, MAPK14, AOC3, TNK2, SLC29A1, OPRK1, TGFB1, HK1, NPFFR2, HSP90AA1, PIK3CG, SLC5A1, ADRA1A, SREBF2, HTR2B, TGFBR1, BCL2, SLC6A2, CASP3, G6PD, QPCT, PIK3CA, GAPDH, MAPK1, PDE5A, TMPRSS11D, HRH1, AKT3, HRH4, REN, EIF2AK1, RXRA, HMGCR, POLB, DRD2, SLC22A2, SMO, HK2, HRAS, RET, SCN5A, DGAT1, HDAC1, CDK8, QRFPR, SHBG, EIF2AK3, SQLE, GRK1, EIF2AK4, CASP8, SLC47A1, OGA, PTGS1, JAK1, XIAP, FUCA1, PLK1, TK1, ADORA2A, ADRA1B, GSK3B, FDFT1, SLC5A4, BCHE, ATR, ADORA3, F2, PTPN1, F2R, ADAM17, PPIG, CHRNA2, PLG, CCR3, CYP19A1, MME, PPARG, EGFR, HRH3, CDK2, KHK, MMP7, CES2, DRD1, ADORA1, PADI4, KLKB1, NOS2, NPFFR1, HSD11B1, EPHX2, NR3C1, CCR5, PTGER1

Column: Table_1.xlsx-obesity-HT_FTB-obesity-HT_FTB
Genes (189): GRK1, SLC6A2, ATR, EBP, HMGCR, MAPK10, SLC28A3, NCOA2, SERPINA6, CES2, MMP1, PLG, CHRNA2, UGT2B7, NR3C2, SCN5A, OPRD1, SLC9A1, CA9, F2R, ESRRG, CASP9, CDK1, SIRT1, TBXAS1, GAPDH, PRKG1, PDGFRB, PPARD, PRKCA, EIF2AK3, OPRM1, HRH3, PTPN6, ADORA2A, QPCT, AKT3, PDE5A, NPC1L1, NCOA1, SRC, SLC6A4, MMP8, FDFT1, CCR1, ADRA1B, DHFR, LGALS3, SREBF2, SERPINC1, SIRT2, VDR, CYP17A1, PTPN2, SLC5A2, NR1H2, SLC5A1, PGR, F2, CYP2C19, DRD1, XIAP, TGFB1, QPCTL, REN, NPFFR2, NOS2, RIPK2, HRH1, RXRA, NR1I3, ESR1, ADORA2B, SHBG, TYK2, HTR2A, EGFR, GAA, PDE3A, JAK3, MMP9, MMP7, PON1, ADA, KDR, ADRA1A, OGA, MAPK14, FUCA1, F7, RET, HSPA8, KLKB1, MAPK9, HSD11B1, NR3C1, MDM2, BCL2, AOC3, SHH, PRKACA, AKT2, AKT1, SLC22A2, CASP3, HTR2C, SIRT3, AR, CDK2, RPS6KA3, HK1, ADAM17, HTR3A, HSPA5, MAPK1, G6PD, HRAS, ADORA1, CASP8, SMO, PRKCE, MME, ADORA3, GHSR, PTGER2, ACHE, PTPN1, CA14, PTGS1, ESR2, GABRA2, KCNH2, CA2, NR1H3, EIF2AK4, BCHE, HTR2B, ALOX5, SLC29A1, CA1, PADI4, HRH2, SLC5A4, CCR5, DHCR7, HDAC3, DGAT1, RORC, KHK, HK2, LGALS9, MTOR, PRSS3, PIK3CG, PLAU, PTGS2, CTSC, BAX, CXCR3, PRKCB, CHRNA7, TGFBR1, GLRA1, PIK3CA, JAK1, DRD2, ADK, PPARG, HDAC1, JAK2, NPY1R, CCR3, GSK3B, CHRM3, PIM1, EPHX2, NPY5R, MAP3K14, RORA, MMP3, CYP19A1, PNP, GABRA3, JUN, TK1, RPS6KB1, ADRB2, GABRA5, F9

Column: Table_1.xlsx-obesity-HT_RB-RB
Genes (445): CXCL11, SERPINE1, F10, ODC1, AMY1A, HTR1A, MPG, CDC7, ERBB3, ELOVL6, PPP3CA, MMP7, PRKCA, ADH1C, SLC6A4, CA7, ALOX15, RBP4, HDAC2, MAPK8, NPEPPS, HSD17B2, NOS3, FGFR1, ABHD6, RASA1, GCK, CA2, NR1H3, ICAM1, JAK1, CHRM4, ALOX5AP, VCAM1, GLRA1, ROCK2, BDKRB1, ADRB1, RPS6KA3, AKR1C4, TYR, CA4, APEX1, MAPK1, LYPLA1, CDKN2A, CHRNA7, NFKBIA, PRKDC, IGF2, IGFBP3, ACACB, CYP51A1, NAE1, CYP1A2, CDK6, PREP, CDKN1A, CCND1, HCRTR1, DBF4, CA3, AURKB, FOS, MAPT, SRC, ADORA2A, EGFR, GPR35, CACNA1G, TOP2A, E2F2, IL6, SHBG, NQO1, INSR, CCNE1, CYP2C19, ZAP70, ABCG2, RORA, NAMPT, GSTM1, PPARA, PTGS1, SCN5A, F2, ELANE, MMP1, MAOB, CFTR, G6PD, CDK5R1, AKR1C3, ADA, IMPDH2, POR, GRK6, PFKFB3, COL1A1, DCAF5, HRH2, IKBKB, ESR1, PTK2, TACR3, ERN1, PIK3CD, SLC6A3, TBXAS1, KMO, ADRA1B, PDE4D, CTSL, VDR, ALDH2, PTPN1, JAK3, TERT, SLPI, SREBF2, PTPN2, PRKCB, JUN, PGR, HK2, NMUR2, GSTM2, CD38, CTSV, SLC5A1, COL3A1, WEE1, AKR1B1, MAOA, GRIA2, PI4KB, PPARG, PLK1, CASP7, CDK4, FBP1, EGF, SCN9A, CTSK, DRD2, CHRM1, BCL2, PDE7A, PPIA, SULT1E1, DUOX2, MAP2K1, CCNB1, CTSS, BIRC5, SOD3, AKR1C2, HTR6, PIK3CB, CRP, PIK3CG, SSTR4, CTSD, TDP2, HSPA5, KCNK3, GSTP1, ITK, AR, PARP1, MAPK14, CCNA2, ACHE, PABPC1, RUNX2, CNR1, BAX, CYP3A4, BCHE, ADORA3, ST6GAL1, CYP1A1, PLG, XDH, CA6, KCNJ5, EIF6, RORC, ABCC1, PLA2G1B, HSD11B1, MET, ALOX12, CXCL8, CXCR1, SLC6A2, HMOX1, TGFB1, IL1A, NOS1, AHSA1, HSF1, SMO, PTPN6, CD40LG, CA5A, MAPK10, PIM1, KDR, PTGER1, CPT1A, HSPB1, NEK2, AKR1A1, PPIG, TRPM8, PRKACA, UGT2B7, F3, ADRA2A, CHEK1, VCP, PON1, CASP8, NR1I2, HCRTR2, GRIN1, SLC22A12, KCNJ6, NFE2L2, HTR2A, MMP2, ERBB2, PCOLCE, ADAM17, CFD, FLT3, IGF1R, PLAU, ADRA1A, MYLK, CA9, PTPRS, SELE, CA14, E2F1, FAP, POLR1A, EPHB4, PDE10A, JAK2, HSP90AA1, TAS2R31, DAPK1, FDFT1, CAMK2B, MYC, PYGM, TNKS2, MTOR, AHR, CLDN4, CMA1, NOS2, ESRRA, CYP19A1, CA13, NKX3-1, PIK3CA, MAPK9, LCK, PSEN2, NPY5R, BRAF, HMGCR, DIO1, STAT1, CNR2, IL1B, PLA2G2A, STAT5A, NCOA1, ECE1, F13A1, MCL1, GABRA6, NR1I3, FCER2, ADORA1, PDE4B, GJA1, PSMD3, KDM4E, PTGS2, APP, NPC1L1, IFNG, AVPR1A, MGLL, P2RX7, SNCA, C3AR1, OPRM1, SPP1, PTGES, ARG1, RXRA, FKBP1A, GABRB3, MMP9, TOP1, PTGER2, AKR1B10, PPARD, CCL2, HSD17B1, NR1H2, CDK9, ELK1, MGAT2, F2R, GLO1, TGM1, MMP13, HSD11B2, CA1, CYP1B1, KCNK9, NUAK1, TP53, ALK, ACP3, ACACA, IL2, THBD, DRD4, NCF1, SOAT1, FABP4, POLB, MPO, CXCL2, IRF1, ROCK1, PTGER3, CASP3, RB1, CHRM3, F7, OLR1, GRM5, PKN1, AKR1C1, ALOX5, CSF1R, RELA, ESR2, HAS2, NCOA2, FAAH, GRM4, CA12, GABRA3, CCNB3, DGAT1, EPHX1, CCNE2, MMP12, BCL2L1, NR3C2, AXL, CCND3, HTR7, RAF1, SYK, NQO2, LTA4H, VEGFA, DHCR7, CAPN1, CDK2, SQLE, SLC2A4, CHUK, GABRA1, ADAM10, CASP9, MME, TNKS, MMP3, PLAT, RASSF1, ITGAV, NOX4, ABCB1, SIRT1, ABL1, PDE2A, CDK1, PNP, CHRM2, TNF, CTRB1, CHEK2, BACE1, RUNX1T1, FNTA, IL10, GABRA2, KCNH2, HCK, AVPR2, ADRB2, FABP3, DPP4, NTRK1, AKT1, TGM2, KIT, CXCL10, TTR, P2RX3, GSK3B, CYP17A1, SERPINA6, CAV1, PIK3R1, HIF1A, TSPO, PTEN, OPRD1, MMP14, LYPLA2, CBR1, MGAM, TXK, NEK6, ADRA2C, IDH1, CSNK2A1, P2RY1, PRSS1, PTAFR, PYGL

Column: Table_1.xlsx-obesity-HT_RB-obesity-HT_RB
Genes (358): PLA2G1B, MMP12, SLC6A3, ALOX12, RUNX2, ABHD6, PTGER2, IL10, SERPINE1, AVPR1A, NOS2, CDK4, MMP1, F7, BIRC5, PDE10A, MME, CTSL, VCP, F2, CA13, PIK3CG, SLC5A1, COL1A1, BCL2L1, ELOVL6, GLRA1, ADRA2A, ABCB1, AVPR2, MAPK8, RELA, CXCL8, PLA2G2A, FOS, PPP3CA, ZAP70, HAS2, DIO1, NR1H3, ADAM17, DGAT1, CD40LG, PIK3CD, GABRB3, KCNH2, PRKDC, CXCL2, MAOB, CTSS, GRIN1, OLR1, MAPT, DUOX2, NEK6, POR, CDKN2A, F2R, RAF1, CYP1A1, SSTR4, CCNB1, ABCC1, PIK3CA, CHEK2, HMGCR, CHRNA7, CHUK, IL1B, HCRTR2, KIT, PPARD, ICAM1, EGF, DRD4, MGAT2, THBD, JAK3, JUN, SHBG, SLPI, IL1A, STAT5A, CTSK, NR3C2, GSTM1, NR1I2, AMY1A, NR1H2, MAP2K1, CPT1A, BAX, EGFR, ARG1, TBXAS1, PTK2, MMP7, PDE2A, HTR6, CA6, COL3A1, HK2, CDKN1A, ELK1, NPY5R, NOS3, FABP3, CXCL10, PTPRS, MTOR, TOP1, ALDH2, TOP2A, PRKACA, CA2, PYGL, SREBF2, PSMD3, TP53, P2RX7, CNR2, ADORA3, CYP2C19, SELE, CA1, CCNE1, CCND3, SLC6A2, FDFT1, PARP1, HSPB1, UGT2B7, ELANE, IRF1, NR1I3, IFNG, ADRA1B, MAPK1, PRKCB, AURKB, SULT1E1, NMUR2, AR, AKR1C2, CYP17A1, MMP14, GABRA2, KMO, NQO1, BCHE, HSD11B2, CDK2, SIRT1, PIK3CB, MAOA, PTGER3, ERBB2, RASA1, ACACB, GABRA3, HRH2, CXCL11, CA3, PDE4D, CSNK2A1, ERBB3, MCL1, VEGFA, CA14, OPRM1, CASP3, SOAT1, PNP, MGLL, CD38, BACE1, CXCR1, PTPN2, CCNA2, CASP8, IL2, AKR1C3, F13A1, NCF1, ADRA1A, TGM1, GLO1, JAK1, E2F1, ADAM10, ADORA1, KCNK9, FGFR1, SYK, MMP3, RORA, PIM1, CYP1A2, EPHX1, TGFB1, AHR, CA12, NAMPT, HDAC2, PYGM, NEK2, PON1, CHRM3, MAPK9, ACHE, XDH, HSD17B1, CYP1B1, IL6, BRAF, STAT1, SCN5A, TNKS, RORC, MPO, HTR2A, MET, PLAT, NOX4, PLAU, PTPN1, DRD2, SRC, SLC22A12, NOS1, HCRTR1, TYR, MAPK14, TTR, NTRK1, ALOX5AP, SLC6A4, ACACA, ADA, ABCG2, LCK, GJA1, TACR3, HTR1A, JAK2, F3, CDK1, ESR1, AKR1B1, ADRB1, PPARG, VDR, ALK, TRPM8, AKT1, INSR, CRP, HSD11B1, PTEN, C3AR1, MMP2, PLG, CYP19A1, MAPK10, SNCA, CA4, PIK3R1, PGR, TNF, MGAM, CCL2, ALOX15, CBR1, FAP, SCN9A, NFKBIA, GABRA6, MMP13, PRKCA, CDK6, ADORA2A, ADRB2, HIF1A, ODC1, TERT, TSPO, G6PD, NFE2L2, PSEN2, PTGS1, ESR2, CA5A, DAPK1, RXRA, GCK, ECE1, CASP7, IGF1R, ALOX5, CDK9, IDH1, PPARA, DPP4, NPC1L1, FBP1, RB1, IGFBP3, HMOX1, SERPINA6, GSTP1, PFKFB3, CASP9, SMO, CTSD, CYP3A4, RASSF1, ITGAV, PTGS2, RBP4, RPS6KA3, CFD, CLDN4, NCOA1, FABP4, SOD3, CAV1, TGM2, PTPN6, ITK, MMP9, DHCR7, AXL, CNR1, HSPA5, VCAM1, KCNJ5, FAAH, GSK3B, ESRRA, NCOA2, CFTR, SPP1, CCND1, IGF2, FLT3, RUNX1T1, APP, ST6GAL1, IKBKB, KDR, OPRD1, CA9, BCL2, APEX1, CA7, MYC, SLC2A4, ERN1

Column: Table_1.xlsx-obesity-HT_PV-PV
Genes (330): CBR1, CYP1A1, CCND1, SQLE, CA3, HMOX1, PPIG, FLT3, NPEPPS, FOS, ERBB3, AURKB, NOS3, RB1, DIO1, MMP1, HSD17B2, PTPN6, AHSA1, F3, TOP2A, MGAM, CDK2, ESR1, CYP3A4, MET, XIAP, IL10, AVPR2, NR3C1, TNF, IL2, EDN1, MMP12, AR, CXCL11, ACP3, XDH, SLC6A3, PSMD3, SERPINE1, RORA, DCAF5, AKR1C1, IL4, CA9, TGFB1, POR, JUN, TERT, CA7, CD40LG, CDK4, IKBKB, ESRRA, ALOX12, MAP2, CFTR, ADRA1A, CDK6, BCL2, E2F2, PTGS1, PREP, SRC, GJA1, MAPK8, SHBG, CAV1, IGF2, INSR, PTPN11, HSF1, PPARG, PRKCA, DRD4, MMP9, PLAT, NUF2, TOP1, CA5A, AKR1A1, NCF1, PTGER1, SCN5A, SOD3, CD38, GSTM1, RUNX1T1, NCOA1, ABCG2, BACE1, PRKCB, ADRB2, HSPA5, PON1, MAPK1, FABP5, MPO, CTRB1, ALOX15, PDE4D, VEGFA, CSNK2A1, ACP1, PTK2, ABCC1, CA4, BIRC5, CES2, NR3C2, RELA, CYP19A1, NFKBIA, ALOX5, TNKS, BCL2L1, MYC, KDM4E, PIK3R1, SYK, MMP3, NOS2, CDK5R1, KDR, NOX4, NR1H2, CHUK, CA14, NEK2, CHRNA2, HIF1A, CA12, GRK6, BAX, HSD11B1, SLC6A4, PTPRF, SLC6A2, CHRM3, ADORA1, RUNX2, PLG, DAPK1, IL1B, CXCL8, NUAK1, CYP17A1, HSPB1, FABP4, CASP9, HK2, ADRB1, PIM1, SPP1, MMP2, CYP2C19, FDFT1, PDE3A, RORC, DRD1, GABRA1, GABRA5, ADCY2, CASP8, GSK3B, SREBF2, CHRM1, TTR, AKR1C2, PIP4K2A, AKR1B1, PTPRS, COL1A1, CD36, CA6, RXRA, GSTP1, SULT1E1, CLDN4, NEK6, CYP1B1, FABP3, RASA1, GLO1, CA2, PTGES, IGF1R, AMY1A, F7, AKR1C3, PLK1, PLA2G1B, GSR, AKR1C4, HSD11B2, EGF, CXCL10, MAOB, DPP4, ACHE, PGR, EGFR, DHCR7, CDKN1A, LTA4H, IRF1, ABCB1, MCL1, GSTM2, CRP, CCL2, FABP1, F2, CXCL2, PFKFB3, PTGS2, PKN1, TNKS2, PLAU, MYLK, NR1I3, PCOLCE, OPRM1, MMP13, PTPN1, CDKN2A, CHRM2, CA13, NCOA2, ARG1, NKX3-1, CCNB1, BATF3, F10, ODC1, THBD, CDK1, PTPN2, NR1I2, SERPINA6, EIF6, APEX1, HAS2, CASP3, E2F1, MDM2, POLB, SLPI, CHRNA7, PRKCH, FNTA, IL6, COL3A1, MAPT, GABRA3, CTSD, PPARA, CASP7, ADRA2A, VDR, BCHE, HMGCR, ESR2, IL1A, ADRA1B, AKT1, ACACA, MAOA, NFE2L2, PYGL, CCNB3, ADH1C, AHR, RAF1, PCNA, SLC22A12, PPARD, CXCR1, GPR35, MAPK3, IFNG, HSP90AA1, ELK1, HSD17B1, UGT2B7, PTGER2, TP53, TYR, G6PD, GABRA2, AKR1B10, PARP1, DUOX2, SELE, CHRM4, ICAM1, RASSF1, PTGER3, CYP1A2, APP, ATP12A, STAT1, PIK3CG, ADORA2A, NAE1, PRSS1, ADORA3, CHEK2, NPC1L1, NR1H3, AXL, CDC25A, VCAM1, PTEN, CAMK2B, CA1, KCNH2, ERBB2, SLC2A4, NQO1, HTR2A, TBXAS1, PRKACA, ALK, IGFBP3, GLRA1, CYP51A1, MPG, PPP3CA

Column: Table_1.xlsx-obesity-HT_PV-obesity-HT_PV
Genes (279): ADRA1B, DUOX2, PIK3CG, CHUK, PPARG, PRKCB, RB1, NR1I3, OPRM1, CAV1, CYP19A1, TNF, CASP3, IGF2, SLC6A2, CYP1B1, FABP1, CASP7, ADRA2A, TGFB1, CD36, CHEK2, BCL2L1, CCND1, PIK3R1, ARG1, RASA1, SYK, ADORA1, RASSF1, SCN5A, IL2, FOS, SRC, PTGER2, GSTM1, JUN, TERT, SLC22A12, TTR, HSD11B2, PYGL, ABCB1, APEX1, SOD3, PLAU, AXL, NPC1L1, MAOB, CA12, IL6, VCAM1, NOS2, AMY1A, CDK1, NCOA2, BCL2, RAF1, SLPI, MYC, BAX, NCF1, CES2, NR1I2, POR, TNKS, RORA, CA1, CA2, ABCG2, MAPT, DRD4, DRD1, MGAM, F3, SLC6A4, UGT2B7, MMP9, MAPK8, MMP2, E2F1, TOP2A, PTPN6, CDK4, CASP9, SLC2A4, MDM2, TBXAS1, RUNX1T1, NEK2, NR1H3, ACHE, PLA2G1B, NEK6, PPARA, CSNK2A1, FABP5, ERBB3, PON1, CDKN1A, BACE1, PTPN1, ADRB1, GLO1, GJA1, SERPINE1, CA7, DIO1, DHCR7, PLAT, MMP13, FDFT1, CHRM3, PTPRF, MMP3, CFTR, ATP12A, CA9, KDR, XIAP, COL1A1, HTR2A, IRF1, NFE2L2, ESRRA, ACACA, SELE, HSPA5, AR, CXCL2, CCNB1, HK2, CBR1, SHBG, ADRB2, SLC6A3, GSR, HSD17B1, CXCR1, RELA, XDH, CA5A, MMP12, BIRC5, ODC1, PCNA, CYP1A1, PRKACA, INSR, FABP3, ALOX5, CDK2, AVPR2, IKBKB, NR3C1, PTPN2, NQO1, THBD, EGFR, DPP4, PPP3CA, MMP1, PARP1, CRP, CA6, GABRA2, CXCL11, ICAM1, APP, CXCL8, HIF1A, ADORA3, ALOX15, VEGFA, RUNX2, GSTP1, IGFBP3, F7, NR1H2, PTK2, MAPK1, ADORA2A, CA13, ELK1, PRKCA, PRKCH, CD40LG, FABP4, ERBB2, CYP17A1, PSMD3, PDE4D, SERPINA6, PTPRS, ESR1, BCHE, RORC, PIM1, EGF, PTEN, G6PD, CHRNA7, MET, CYP2C19, HSD11B1, CCL2, HMGCR, AKR1B1, EDN1, DAPK1, CHRNA2, GLRA1, AKR1C2, CD38, PTGS1, MAOA, CTSD, CLDN4, PIP4K2A, VDR, HAS2, GSK3B, PFKFB3, ABCC1, IL10, CDKN2A, PPARD, SPP1, ESR2, HSPB1, NR3C2, NOS3, STAT1, CA4, IL1B, IFNG, NCOA1, FLT3, TOP1, IL4, CYP1A2, TP53, AKT1, F2, HMOX1, ALK, AHR, PGR, CXCL10, RXRA, AKR1C3, PTGER3, GABRA5, PDE3A, MAPK3, TYR, IGF1R, NOX4, IL1A, ALOX12, NFKBIA, PLG, MCL1, KCNH2, AURKB, PTPN11, CDK6, PTGS2, MPO, CA14, CA3, SULT1E1, CASP8, GABRA3, CYP3A4, ADRA1A, SREBF2, COL3A1, ACP1

Column: Table_1.xlsx-obesity-HT_ASR-ASR
Genes (93): RORC, CTRB1, CASP9, VDR, CYP17A1, NR3C1, TBXAS1, CHRM2, BCL2, CYP51A1, HTR2A, TGFB1, SCN5A, ESR1, ADRB1, G6PD, ADH1C, PTGER2, SLC6A2, HSP90AA1, NCOA1, ESR2, AKR1B1, PTPN2, CHRM4, PTGER1, JUN, SLC6A4, GABRA3, ADRA2A, FDFT1, SHBG, PTGES, KCNH2, NPC1L1, CHRM3, NCOA2, NOS2, PLAU, MAOA, GABRA2, NR1H3, NR3C2, CASP8, HSD11B1, RORA, PRKCA, PON1, PIK3CG, GABRA1, CES2, SREBF2, GABRA5, PTPN6, PPARG, CYP2C19, DHCR7, AR, HMGCR, BCHE, PTGS1, CHRNA7, PPIG, PTGS2, PDE3A, NR1I3, BAX, PRKACA, MAOB, RXRA, MAP2, PTPN1, ACHE, ADRA1A, CASP3, CHRNA2, PGR, ADRA1B, SERPINA6, ADRB2, CHRM1, LTA4H, NR1H2, OPRM1, PPARD, CYP19A1, POLB, GLRA1, UGT2B7, SQLE, DRD1, SLC6A3, PPARA

Column: Table_1.xlsx-obesity-HT_ASR-obesity-HT_ASR
Genes (78): PTPN6, ESR1, MAOB, PON1, CHRM3, PPARG, MAOA, HMGCR, PTGER2, NOS2, NR3C2, NR1H2, PPARA, PRKACA, PPARD, PTPN2, CASP3, RXRA, RORC, PRKCA, KCNH2, CHRNA7, PTPN1, TGFB1, CYP2C19, SLC6A2, AKR1B1, FDFT1, GLRA1, BCHE, PLAU, ACHE, NR3C1, PGR, NR1I3, DHCR7, CHRNA2, PDE3A, SHBG, DRD1, RORA, VDR, BAX, CASP8, GABRA3, JUN, SCN5A, HSD11B1, CES2, ADRA2A, BCL2, PTGS1, CYP17A1, UGT2B7, GABRA5, GABRA2, ESR2, NCOA2, AR, SERPINA6, ADRB1, CYP19A1, HTR2A, TBXAS1, ADRA1B, SLC6A3, SLC6A4, NR1H3, SREBF2, ADRB2, ADRA1A, NPC1L1, CASP9, PIK3CG, PTGS2, OPRM1, G6PD, NCOA1

Column: Table_5.xlsx-HMM-efferocytosis_gene_in_HMM; Table_5.xlsx-RB-efferocytosis_gene_in_RB
Genes (28): MAPK1, MERTK, HIF1A, PTK2, SIRT1, PTPN11, CASP3, PPARG, RXRA, TGFB1, NR1H2, ADAM17, AXL, PTGER2, IL10, MAPK14, MAP2K1, ADAM10, CASP7, ARG1, PTGS2, PPARD, PTPN6, MAPK3, ALOX15, NR1H3, ALOX5, ODC1

Column: Table_5.xlsx-HMM-quercetin; Table_5.xlsx-RB-quercetin; Table_5.xlsx-PV-quercetin
Genes (15): PTK2, RXRA, ALOX15, ARG1, HIF1A, TGFB1, PTGS2, ODC1, CASP3, IL10, ALOX5, PPARG, PPARD, MAPK1, AXL

Column: Table_5.xlsx-PV-efferocytosis_gene_in_PV
Genes (23): NR1H3, ARG1, ALOX5, MAPK3, CD36, PPARD, ODC1, PTGER2, TGFB1, CASP3, HIF1A, AXL, ALOX15, PTPN6, NR1H2, MAPK1, IL10, CASP7, PTGS2, PTK2, PPARG, RXRA, PTPN11

Column: Table_5.xlsx-FTB-efferocytosis_gene_in_FTB
Genes (20): JAK1, PTGS2, PTPN6, NR1H3, CASP3, PPARD, NOS2, ADAM17, MAPK1, RXRA, PTGER2, JAK2, NR1H2, ALOX5, SIRT1, MAPK14, JUN, PPARG, TGFB1, PRKCB

Column: Table_5.xlsx-FTB-quercetin
Genes (11): NR1H3, NR1H2, PTGER2, TGFB1, PPARD, PTGS2, NOS2, PTPN6, CASP3, JUN, PPARG

Column: Table_5.xlsx-ASR-efferocytosis_gene_in_ASR
Genes (12): TGFB1, PPARD, PTPN6, RXRA, CASP3, NR1H2, PPARG, PTGER2, PTPN1, PTGS2, NR1H3, PPARA

Column: Table_5.xlsx-ASR-beta-sitosterol
Genes (10): TGFB1, PTPN1, PTGER2, PTPN6, PPARD, PPARG, PTGS2, NR1H3, CASP3, NR1H2

Column: Table_5.xlsx-ASR-sitosterol
Genes (10): PTPN6, PTGS2, NR1H3, PPARG, PTPN1, RXRA, NR1H2, PPARD, PTGER2, PPARA
